Paper: PMC3855527
Source: Rummagene, which extracts columns of genes from supplementary tables. Genes are given as human symbols even where the study used another organism, and not in the table's order.

Column: v1.xml-Table_1-Gene_Symbol; v1.xml-Table_3-Gene; v1.xml-Table_4-Gene
Genes (9): CYP1A1, CYP1B1, CYP2E1, EPHX1, GSTA4, GSTM3, GSTM4, GSTP1, NAT2
